Source: Rummagene, which extracts columns of genes from supplementary tables. Genes are given as human symbols even where the study used another organism, and not in the table's order.

Genes (30): BCL2, BORCS5, C1D, C1QTNF6, C1orf198, COG2, CSF1R, DCHS2, HMGXB3, IL2RB, KCTD17, KDSR, LARS2, LIMD1, LRP6, MANSC1, PDGFRB, PLRG1, RAC2, RUFY4, SEMA3A, SLC26A2, SSTR3, TIGD6, TMPRSS6, TNS1, TPO, URI1, VWF, ZNF572
Column: pnas.2121024119.sd01.xlsx-LM_Summaries-Unnamed_2

Genes (6): C1D, CSF1R, KDSR, LARS2, PLRG1, TIGD6
Column: pnas.2121024119.sd01.xlsx-LM_Summaries-Unnamed_11; pnas.2121024119.sd01.xlsx-Significant_Associations-Unnamed_1; pnas.2121024119.sd01.xlsx-Population_as_Covariate-Unnamed_1

Paper: PMC9546536
